Gene lists read by software from the paper's tables and supplementary files (Rummagene). Names were converted to human gene symbols, whatever the organism studied; row order is not kept.

Genes (10): CCKBR, DNMT1, ESRRG, MAFB, PPARGC1A, PRKAA1, PRKAG2, PTEN, WNT1, WNT10B
Column: 12986_2019_Article_412.nxml--miRNA-148a_target_genes
Caption: preferred uptake of milk exosomes by the liver may enhance hepatic miRNA-29b levels [20, 2**3**]  Highly conserved miRNA-29b target genes involved in the regulation of insulin, glucose and energy homeostasis and branched-chain amino acid metabolismIGF1IRS1PIK3R1PTENENHOFOSVEGFADNMT3ASPARCDBTPRKAB2SLC16A1ONECUT2MCL1PPARGC1AMAFB

Genes (16): DBT, DNMT3A, ENHO, FOS, IGF1, IRS1, MAFB, MCL1, ONECUT2, PIK3R1, PPARGC1A, PRKAB2, PTEN, SLC16A1, SPARC, VEGFA
Column: 12986_2019_Article_412.nxml--Gene

Paper: PMC6898964
